Paper: PMC11829514 (part 4 of 4)
Source: Rummagene, which extracts columns of genes from supplementary tables. Genes are given as human symbols even where the study used another organism, and not in the table's order.

Column: 13195_2025_1694_MOESM1_ESM.xlsx-Table_S4-Unnamed_21; 13195_2025_1694_MOESM1_ESM.xlsx-Table_S5-Unnamed_57
Genes (1069): HTN1 DEFA5 DSN1 CEACAM8 RHOF MUC21 NOS2 RAB3A PSMA1 ABI2 PLA2G6 CCR2 C8A HRAS LRG1 GGH POLR3C B4GALT1 DEFB127 PSMA3 WASF3 CLEC4D ITK MPO DHX36 DOCK1 BPIFB2 DEFB134 DEFB126 PI3 PSMB11 IKBKB SYK ADA2 TAX1BP1 ATP8A1 CDA CFHR5 ATP6V1B1 ORMDL3 FTL CMTM6 NCKAP1L MAPK12 MAP2K3 TEC SERPINB10 TANK NAPRT XRCC6 C1S ACTR10 PRKACB KCNAB2 RBSN CASP1 MAPK8 PSMB9 PIGR PGLYRP1 DEFB132 TIMP2 PPP2R1B CD59 NCF4 NCSTN SDCBP NLRP4 MAPK9 BAIAP2 ADAM8 C1QA DEFB129 ELMO2 HLA-C GNS CD247 CGAS ATP6V0E1 TLR6 ITGB2 DSG1 PSMC4 C8B RNASE6 KIR2DS2 NLRP1 IFNA1 TMEM63A A1BG NKIRAS2 CEP290 ITGAX TRAF2 RAB14 MMP8 PLD1 CD177 LAMTOR2 PRSS3 TUBB4B RAC2 TLR8 CLEC12A PIK3R1 RNF216 PSMA7 IMPDH1 ELMO1 CANT1 CEACAM6 PTPN4 FCER1A ITGAM ALDOA HEXB FRK CYFIP1 POLR2K TREX1 LCK LAT2 LEAP2 MAP3K8 ANPEP DEFB1 PPIA MYH9 UBA52 CLEC4C CST3 VTN PRKACA CD44 PRKCD BIN2 ATP6V0A1 LILRB2 DSC1 ABCA13 JUP MASP1 BPI MYD88 STK11IP C4BPA PRKCQ SURF4 CD180 ABL1 DEFB104B PRDX6 MAP2K6 DEFB4A RAB6A DEFB114 POLR3G CDC50A ALAD BTK CD55 ATG7 HSPA6 TIFA S100A8 RASGRP2 ATP6V1F MUC7 COTL1 TRIM21 IRAK1 ADGRG3 TLR1 NRAS RAB24 DEFB105A OSCAR AZU1 SNAP25 PLPP4 PRSS2 IFI16 TARM1 FCGR3A CREG1 PRTN3 WASL FUCA1 DEFB115 CASP9 DEFB107B MUC6 PKM CHGA RIPK3 KLRC4-KLRK1 NCKAP1 PSMD10 ALOX5 GALNS COLEC10 IFNA4 VAT1 MAP3K7 AAMP PGLYRP4 CPPED1 ANO6 PSMD4 PAFAH1B2 B2M PPP3R1 CDC42 PLPP5 C1R ARPC5 C3AR1 PSMD9 KRT1 MAPK10 NCF1 CRCP IGF2R ARPC1B FTH1 MUC15 UBR4 NME1-NME2 HRNR CTSA RAB5C EP300 PSMA4 NOD2 SOS1 LY86 WASF1 IKBIP LAMP1 MAP2K1 UBC FGR PSMD8 GRB2 HSPA1B PSMB6 APEH GLB1 KIR2DS4 PSMC1 IRAG2 PELI1 C3 TLR7 NFKBIB TRAF6 FYN SLC15A4 UBE2N C5 GCA C6orf120 RAB37 MUC20 SERPINB6 PSME3 ATP6V0B NCKIPSD DOCK2 TREM1 PSMB2 NCK1 IFNA10 IFIH1 LAIR1 RELA WIPF2 HUWE1 CCR6 TXNIP CLEC5A APRT MAPKAPK3 PSMD3 NME2 SAA1 PGAM1 GOLGA7 NEU1 CYBA CCT8 LGALS3 PSMD5 LAT POLR2F IFNA13 PTK2 TRAPPC1 CREB1 TNFAIP3 RPS6KA5 DEFA4 DEFB136 CD93 RAC1 PNP ARMC8 TCN1 MYO10 MUC5B DNM1 DDX41 PRKCSH NFKB1 ARHGAP9 DCD FCN3 MAP3K14 ART1 DEFB106A TTR YPEL5 TRPM2 TRAF3 PPBP PSMA2 HMOX1 CD63 NDUFC2 C1orf35 ITGAL STOM TLR5 ENPP4 PSAP DBNL DYNLT1 ATP6V1G3 IFNB1 CALM2 ACAA1 VRK3 PLD4 RNASE7 TXN TRIM25 ALPK1 CFB DSP HEBP2 CRP ATP6V1G1 CYB5R3 DEFB108B CD68 POLR3F LYZ LOC107987462 PSMA5 NLRC3 TLR10 SIKE1 ARPC1A MYH2 PSME4 CTSB MNDA QPCT MS4A2 MUC5AC DEFB105B PPP3CA CFH LTA4H RAB3D ORM1 PPP2CA SOCS1 ICAM3 MASP2 POLR1D RHOA CYBB CLEC4E S100A12 GSTP1 IMPDH2 DEFB107A ATP6V1G2 PSMC3 ARPC2 RPS6KA3 ACTB CTSL SYNGR1 KRAS CD19 DEFB123 ATP6V1H ATP6V1E1 IFNA17 NLRC5 RIPK1 NF2 CD47 HVCN1 SERPING1 DNM2 CAND1 CFHR1 DUSP6 HK3 ATP6V1B2 PLCG1 PLAUR XRCC5 LCN2 BPIFB4 DEFA6 RAP2B ATP6V0A2 IQGAP2 CASP10 ATF1 UBA3 PADI2 STING1 SCAMP1 SLCO4C1 DEFB110 PLCG2 NFATC3 CNN2 UBE2M DEFB4B MAPK3 RHOG REG3G MEF2A MUC16 HSP90AB1 CAB39 TIRAP HMOX2 CPNE3 IFNA6 HGSNAT PPIE ATP6V0E2 NHLRC3 GMFG PSMB10 SHC1 CPN1 COMMD3 FGG EPPIN SEMG1 SIGLEC14 PIK3CA GSDME ATP8B4 S100P PGM1 VAPA REG3A LY96 TP53 KPNB1 AOC1 PIK3R2 PAK1 HSP90AA1 CXCR1 MGST1 PLA2G2A FCGR1A RAB18 TXNDC5 IRF3 PRKACG USP18 NCR2 PSMD7 SLC2A5 TRIM56 CRACR2A PRKCE NPC2 PTPN11 COLEC11 DEFA3 TREM2 PIN1 RAB5B SVIP CFHR4 TLR4 GPR84 BCL2L1 CASP2 PELI2 NFKBIA C5AR1 NLRC4 PIK3C3 WAS TRIM32 CAMP EEA1 STBD1 PSMA6 PAK2 GSN S100A7 IKBKE PSMB7 S100A1 CYLD TSPAN14 ADGRE3 GAA PSMB3 FCAR TBC1D10C ASAH1 CSNK2B MAGT1 RASGRP1 ARPC3 IFNA16 GM2A LAMTOR3 ITCH KLRD1 HERC5 POLR2H GSDMD MYO1C DHX58 PTGES2 PSMB1 IFNA8 EEF1A1 CTSD FABP5 HTN3 RNASE3 TAB3 JUN PA2G4 F2 CPN2 GLA RIGI CTSG ARPC4 SRC FCN2 MAP3K1 CLU AGA ATP6V1E2 CRK IFNA5 CCT2 RIPK2 AGER MAPK14 ARSA PECAM1 ALDH3B1 CD14 RAF1 NBEAL2 BST1 ITPR1 CHUK TOM1 RNASE2 AMPD3 ITLN1 CRISP3 PSMD2 KLRC2 TOMM70 BTRC LBP MAPKAPK2 CASP4 RELB TICAM2 CLEC6A HLA-A TCIRG1 NFATC2 OTUD5 CPB2 ARL8A C6 PSMB8 PRCP DEFB131A SIGIRR ERP44 MALT1 TMED7-TICAM2 CTSS TNIP2 DTX4 CD300A GUSB CASP8 GZMM C5AR2 HLA-B CFL1 FUCA2 PSMD14 ATP6V1D SFTPA1 BPIFB6 ATP6V1C2 DEFB104A PLEKHO2 CTSH FPR2 CARD9 SLC44A2 PSMD6 ARSB IFNA2 CYSTM1 AP2A2 VAV3 PIK3R4 GRN PTX3 CALM3 UBE2V1 CTSV DNAJC5 ATG12 VCL TMT1A CHI3L1 CD36 PIK3CB VAMP8 CD300E ABI1 SIRPB1 MUC19 N4BP1 CD58 DUSP4 PGLYRP2 HLA-E P2RX7 POLR3K MBL2 NKIRAS1 TRIM4 ADGRE5 TMBIM1 SRP14 TLR3 AHCYL1 LIMK1 GPI ATP7A APOB RAB31 PYGB SPTAN1 TUBB MAPK1 TLR9 PTAFR ECSIT FCGR3B CAT TLR2 TKFC CREBBP EEF2 MAPK11 ANXA2 LAMP2 LYN APAF1 C4B_2 DEFB113 DEFB106B FBXW11 MEFV LRRC14 GLIPR1 ORM2 HP DUSP7 PRDX4 PSMD11 ACTG1 CALML5 CD3G POLR3D DHX9 DNM3 LOC102725035 SIGLEC9 UBA7 CKAP4 CAPZA2 MME CD46 NFATC1 MOSPD2 RNF135 SELL PSTPIP1 IKBKG CUL1 MUC13 SLPI APP RAB27A CLEC7A CD33 COPB1 DIAPH1 KLRK1 POLR1C PSMB5 ZBP1 PRG3 MVP FOS MUC17 NOS3 IFNA21 NFASC TICAM1 DEFB103A RAB44 DUSP3 LGMN RNASET2 NIT2 WASF2 POLR3H STAT6 GNLY MIF IQGAP1 MAP2K7 PKP1 CHRNB4 MUC3A NLRP3 PLD3 MCEMP1 CD4 IRAK2 HMGB1 HSPA1A PTPRB ATP11B ITPR3 QSOX1 HPSE BIRC2 DEFB130A DERA GRAP2 FOLR3 CD81 DPP7 DEFA1B PSMC2 MAP2K4 FAF2 CR1 DEFB103B WIPF1 CYFIP2 SEM1 C2 SIRPA PELI3 PTPRJ CDC34 CEACAM1 PDAP1 DDX3X HSPA8 BRI3 SERPINA1 TMC6 S100A7A SNAP23 IRF7 MANBA PEDS1-UBE2V1 S100A11 ATP6V0C DYNLL1 FGL2 FADD POLR3B MAVS CTNNB1 MYO9B ROCK1 LPO POLR3GL UNC13D UBB ACLY PDZD11 DEFB119 BIRC3 SUGT1 CXCL1 FCGR2A RAB9B ADAM10 ATP6V1C1 BCL10 PTPN6 SARM1 PGM2 PSEN1 ICAM2 PAK3 ISG15 CTSC KIR3DS1 AGPAT2 DEFB116 ATP6V0D2 PSMB4 CLEC10A PSMF1 ARHGAP45 SERPINB12 RPS6KA2 PSMD13 TNFRSF1B POLR2L COMMD9 TBK1 PLAU C4BPB DNAJC3 VCP PDPK1 ILF2 PSMA8 C9 UNC93B1 HBB PPP3CB RETN RPS27A AGL GAB2 HCK IRAK3 SNAP29 MAPK13 IRAK4 CHIT1 DYNC1H1 FCN1 IFNA14 DEFB121 PYCARD BCL2 PLAC8 DNAJC13 RASGRP4 FGA C7 LTF TAB1 PSMC6 TXK NOS1 ATP6V1A BPIFA1 C1QC PSME2 SFTPD PFKL SLC2A3 ACTR3 ATAD3B PSMD1 FCER1G VPS35L GYG1 PANX1 MUC12 CAPN1 RAB10 RAP1B MAPK7 SLC27A2 MLEC SFTPA2 FGB PDXK PCBP2 LILRA3 PSME1 DEFB118 EPPIN-WFDC6 ATP6AP2 ATP6V0A4 TOLLIP BRK1 SIGLEC5 CR2 CD209 MMP9 AIM2 BPIFA2 DNASE1L1 CPNE1 CFHR2 MAN2B1 CNPY3 ITPR2 UBE2L6 BST2 GHDC DEFA1 PTPRN2 ARG1 ACTR1B LCP2 ACP3 PROS1 C8G KIR2DS5 CEACAM3 POLR3A MGAM LRRFIP1 CSTB VAV2 CTSK RNASE8 CAPZA1 CRISPLD2 YES1 CFP AP1M1 NFAM1 RAP1A PPP2CB PLD2 MYO5A DEFB128 VAV1 TNFAIP6 CFI DEGS1 PYGL KIR2DS1 CXCR2 AHSG DOK3 CFHR3 HSP90B1 FRMPD3 UBE2K POLR3E MS4A3 DEFB135 ATG5 RAB7A DEFB124 DEFB125 IST1 ELANE NCF2 NOD1 KCMF1 C4A MUCL1 SKP1 SIGLEC15 OLR1 VNN1 PRKDC EPX UBE2D3 CTSZ MEF2C PRG2 IDH1 DEFB130B TMEM179B TAB2 CAP1 PPP2R5D DGAT1 MRE11 CARD11 CD300LB RAB4B LPCAT1 S100A9 C1QB CD53 NFKB2 USP14 PGLYRP3 P2RX1 PGRMC1 GDI2 OLFM4 C4B SERPINB3 RAP2C DDOST TYROBP SERPINB1 WIPF3 UBE2D2 PSMC5 LILRB3 ATP11A DYNC1LI1 BPIFB1 RPS6KA1 ATF2 MMP25 RNF125 ITGAV UBE2D1 SLC11A1 CFD CDK13 FLG2 MUC1 ELK1 S100B CLEC4A LAMTOR1 CALM1 ATP6V0D1 MUC4 ACTR2 PPP2R1A ALDOC STK10 SERPINA3 OSTF1 FPR1 PSMD12 NLRX1 POLR2E ATOX1 PTPRC IL1B IFNA7

Column: 13195_2025_1694_MOESM1_ESM.xlsx-Table_S4-Unnamed_22; 13195_2025_1694_MOESM1_ESM.xlsx-Table_S5-Unnamed_58
Genes (726): H3C8 IFI30 TRIM2 ITGB2 TRIM29 SKP1 IFNA13 BRWD1 MAPK3 ABL2 PPP2R1B IL23R JAK1 NUP62 TRIM5 TRIM46 H3C3 TSLP TBK1 GATA3 IFNB1 GSTO1 CD40 PTPN2 OAS1 LCN2 SNAP25 CIITA MAPK10 VAV1 NUP35 LCP1 IL17C TYK2 HSP90B1 HNRNPDL IFITM2 IL31 PSMD7 MAPK7 IL17RE PRLR NUP54 IL2RG TXLNA HLA-DRB5 PSMD5 CSF3R PSMD9 CCR1 AKT3 CCL3L1 TNFRSF11A BCL2 PSMD13 PSMC5 CEBPD PML NRAS CAMK2B HGF IFIT2 NUP85 IL13RA2 PIK3R3 SLA2 CAPZA1 PIAS1 IL13RA1 SP100 NUP155 PSMB7 IL23A PSMB9 CAMK2A NUP37 TNFRSF6B EIF2AK2 LGALS9 IL6R INPP5D HMOX1 IL5RA PTPN5 HSPA8 CD27 CRLF2 STAT5A MAPK8 HLA-DRB1 H3C6 CUL1 MAP2K1 CD44 TNFSF11 TPR TNFSF9 SMARCA4 RHOU HLA-DQB2 CD70 CNTF PSMF1 CSF1R CSF2 IL33R CSF2RB IL21R IL1R1 IFNL3 STAT1 OASL CAMK2D USP18 IL9R IL13 IL10 IL12B GRB2 HLA-G ISG15 CRLF1 MAPK11 TRIM62 IL19 IL10RA CREB1 OAS3 FLT3 IFNA6 ITGB1 RAG1 FCER2 CASP8 CXCL1 CDKN1A EIF4G2 UBB OSMR H3C1 USP14 POM121 PTPN14 F13A1 NKIRAS2 ALPK1 SYK IL24 MAPKAPK3 IL15RA TRIM21 IRF4 YWHAZ ALOX15 LMNB1 NUP58 PAK2 MAP3K3 IL7R IL32 TNFRSF13B MEF2A IRAK2 TRIM10 FCGR1A GBP5 DUSP6 SAA1 FN1 TNFRSF1A NFKBIB PSME3 DUSP3 SOD2 RPS6KA1 MMP9 HLA-DPB1 PSMC4 IL20RB CXCL2 RORC PTPN9 IRF9 VRK3 LIFR TNFSF12 RORA IL5 PSMC3 MX1 SQSTM1 IKBIP CDKN1B SOS2 GBP7 PELI2 LYN MT2A IRF3 GRB10 IL22 TRAF3 HAVCR2 IRF8 IL18RAP EIF4E CCL11 IL36B ANXA2 TAB2 PDGFA IL4 IFNA10 PSMB3 IFNL2 RPS6KA2 RIPK2 PIK3R2 CSK IL36RN BCL2L1 PTPN4 STAT2 PELI3 PSMC1 PSMA7 CCL4L1 TOLLIP EIF4A1 TRIM31 IFNA1 PRKACA NUP205 PSMD3 OSM H3C14 RPS6KA5 SOCS5 KPNA5 SERPINB2 S100A12 SIGIRR IL17RC NEDD4 EDARADD RNF7 PIM1 DUSP7 PSME4 SMAD7 MYD88 SOCS2 NUP188 IFNA5 PSMD14 TNFRSF14 PTPN23 AIP N4BP1 TNFRSF11B H3C2 CANX EDA2R BLNK INPPL1 GBP2 HNRNPF TRIM34 FGF2 PTPN6 LTA CXCL10 TRIM6 TRIM26 PSME1 RAP1B UBE2E1 CASP1 NOD1 KPNA3 STX1A HLA-DQA2 ZEB1 NOD2 HLA-DRB4 JUNB IL1R2 CUL5 ATF1 MYC IFIT1 IL20 IL21 SLA GBP6 FLNA CCR5 NUP50 IL7 IFI6 BIRC2 PTAFR TNFRSF1B IL1RAP MTAP STAT5B FSCN1 TRIM68 IL18 EIF4A3 CAMK2G TEC MX2 MAP3K14 TNFSF13B MAOA DUSP4 POMC CD86 ITGAM OPRM1 FOS YES1 BCL2L11 PTPRJ IL17RA BCL6 KPNA1 TIFA IRF1 CCL3 HCK IRAK4 RAG2 IL11RA PPM1B H3C4 TNFRSF13C MID1 KPNA4 NLRC5 NUP214 TNFRSF9 PSMD2 FOXO1 NFKB1 NLRX1 PSMA6 MAP2K7 CSF2RA IP6K2 PSMA2 RAPGEF1 TRAF6 PTGS2 TCP1 IL18BP ALOX5 ABCE1 RPLP0 PTK2B TWIST1 TGFB1 MEF2C PTPRZ1 SDC1 IFNA14 RNASEL PSMB4 TRIM35 TNFRSF4 IFNA21 IFITM1 UBE2D1 PSMB2 PPP2R1A NUP210 CD4 PSMA4 LTB PDCD4 IL3 MAP3K8 MAP2K3 HLA-E PEDS1-UBE2V1 CBL IL12RB2 HNRNPA2B1 TNFSF8 CCR2 PIN1 STAT4 HLA-DQB1 BATF PTPN1 TAB3 IL2RA GH2 IRS2 RPS27A IL1RAPL1 PSMB8 PIK3CB GSDMD IRAK3 POU2F1 EDAR TRIM14 IFNG CHUK XAF1 CFL1 MSN CA1 NANOG VEGFA H3C7 IL16 H3C12 CLCF1 TNFRSF18 CD36 TNFRSF12A PPIA ITGAX RAE1 TNFRSF8 IFNA8 PTPN12 MAP3K7 PRKCD EBI3 TRIM45 SEM1 NUP88 VCAM1 IL36G OPRD1 CCL19 KPNB1 EIF4A2 MMP1 JAK2 SOX2 LBP NOS2 EIF4E3 TRIM25 VAMP2 EIF4G3 IFNA4 CRKL IL31RA HLA-DRA LTBR BOLA2 IFITM3 FPR1 SOD1 IL9 CASP3 PSMB1 NUP98 PTPN20 IFNA7 PSMD6 IFNAR1 IL2 CSF1 RIGI UBC SAMHD1 PPP2CA UBE2L6 UBE2D2 B2M NKIRAS1 UBA3 IL17F TRIM8 IFIT3 ADAR GBP3 CD80 MAPKAPK2 IL15 NUP107 IL4R PSME2 FBXW11 MAPK9 PSMD12 ARF1 CCND1 KPNA7 IL37 TRAF2 PSMB6 UBE2V1 ICAM1 NUP43 GAB2 IL38 UBA7 CCL5 TNFSF4 IL34 IFI27 COL1A2 TNFRSF17 AAAS HSPA9 STAT3 MIF PTPN18 MAP2K6 SNRPA1 KPNA2 FLNB S100B P4HB PSMB11 NDC1 CCL2 PSMD8 VAMP7 IL1B PPP2R5D UBE2D3 GH1 LAMA5 TNFSF14 SEC13 ELK1 IL36R TNFSF18 TP53 IFNA16 IFNA17 JUN SH2B1 CTF1 IL17RB RALA BIRC3 IFNLR1 PSMD10 CTSG ADAM17 CRK IRF2 BIRC5 PELI1 PDE12 GHR NUP133 IL27 NDN RANBP2 UBA52 ANXA1 GBP1 TNF H3C11 TNFSF15 IL17A CCL3L3 CISH CCL20 SOCS6 SOCS3 FOXO3 TRIM48 HMGB1 BOLA2B SHC1 FASLG SMAD3 ELOB AKT1 CXCL8 IL18R1 HLA-DQA1 RPS6KA3 MCL1 TRIM17 HLA-F IFNL1 HSP90AA1 MMP2 IL12RB1 UBE2N TRIM22 PTPN11 STXBP2 BTRC MUC1 PSMC6 HIF1A KRAS IL10RB ARIH1 H3C13 OAS2 IL20RA TNIP2 IL11 IL6ST CNTFR TRIM3 HLA-DRB3 IRAK1 EDA HERC5 IL12A MAP2K4 PSMD4 IFI35 NUP42 JAK3 PLCG1 MAPK1 CD40LG EIF4G1 UBE2M CSF3 PITPNA RSAD2 APP GRAP2 IL6 H3C10 NCAM1 SEH1L PIK3R1 TNFSF13 IL1RN TIMP1 IRF6 HLA-B IL33 CCL22 NUP93 PSMD1 LRRC14 IFNA2 TALDO1 IL22RA1 LCK PSMA8 HLA-A NFKB2 RELA STAT6 CNN2 IFNGR1 TNFSF12-TNFSF13 CCL4 VIM PSMA3 ATF2 PTPN7 GBP4 TNFRSF25 PIK3CA IKBKB H3C15 ELOC SOS1 NUP160 STX4 AKT2 GSTA2 PIK3CD TAB1 ISG20 IKBKG AGER HRAS STX3 PSMB10 IL22RA2 PSMD11 IL1A NFKBIA IL26 HLA-C RELB FYN FLT3LG PRTN3 MMP3 IFNGR2 CSH1 MAPK14 PSMC2 TRIM38 IRF7 PSMB5 CDC42 RBX1 EIF4E2 PTPN13 IL25 IRF5 IL3RA IL2RB SH2B3 LIF IL36A SUMO1 IFIT5 IFNAR2 S1PR1 HLA-DPA1 PPP2CB BST2 EGR1 SOCS1 PSMA1 IRS1 NUP153 PRL IL27RA PSMA5

Column: 13195_2025_1694_MOESM1_ESM.xlsx-Table_S5-Unnamed_21
Genes (362): TACR1 NPS GCGR LEPR TSPO GPR83 CALCB CALCRL F2RL1 GRIK4 SSTR2 RXFP1 GRIN3B INSL3 GABRA3 PATE1 SLURP1 LTB4R TACR2 GABRG2 LPAR6 CRHR2 FPR1 CHRM4 PLG GABRA1 ADRA2A THRB GRIA1 CHRNA4 C5AR1 CHRNB1 P2RX4 CCK MC5R GHSR NMS APLN OXTR CHRNA2 NPY4R2 ADRA1A P2RY14 UCN3 ADRA1B NPBWR2 MCHR1 MC4R GABBR1 NTSR2 P2RY4 S1PR5 CHRNA7 S1PR4 PTGIR AVPR1B GABRG1 CHRNA1 AVPR2 NPY1R PTGER1 GRM1 GRIN2D GPHB5 GNRH2 LHB MLN GABRA6 CORT LYPD6 NPY2R AGT SST PTH2 PRLH ADCYAP1 GABRR2 GPHA2 PYY PARD3 GALR1 P2RX2 GABRR1 NPSR1 CHRNB4 F2 CRH PRSS3 PPY EDN3 HTR1E GABRE TRHR CSH1 GHRHR ADRA2C UCN TAAR1 POMC C3 NPY5R PTH2R CHRM1 C5 VGF KNG1 HTR2C S1PR3 PRSS2 GLP1R GLP2R FPR2 DRD4 TRH MCHR2 PRLHR TAAR9 MAS1 SPX PATE2 TAAR5 PATE3 VIPR2 LPAR2 AGTR1 MTNR1A DRD1 NPBWR1 TACR3 HRH1 F2RL2 TRPV1 FSHR GRIA4 HTR6 APLNR CHRNE VIPR1 SSTR5 P2RY6 CHRNA5 GRID2 CGA CHRM5 NR3C1 MTNR1B GPR50 RLN2 GRIN2C PTH1R OPRK1 ADCYAP1R1 SSTR1 PRL UTS2 TSHB GRID1 MC1R INSL5 CSH2 GALR3 ADRA1D TAAR2 P2RY10 HTR1A NPY4R GRM2 HTR4 GABRA2 HCRT ADRB2 PRSS1 KISS1 MC2R DRD2 HRH2 OPRD1 P2RY13 EDN2 GRIA2 CHRNA3 BRS3 SCTR TAAR8 AVPR1A PNOC SCT GHRL NPFFR1 QRFP HTR1F CNR2 NPY GALP RXFP4 S1PR2 BDKRB1 GAL TAAR6 C3AR1 ADRB3 NMB TSHR P2RX5 GHRH ADRB1 HCRTR2 UCN2 CYSLTR2 PTH GRP GCG HTR2A P2RX1 CNR1 GRM6 SSTR4 GPR156 P2RY11 OPRL1 GRIN3A ADORA1 HTR1D LPAR1 PRLR RXFP2 PDYN CTSG HRH3 P2RX3 CRHR1 KISS1R PTGER3 DRD5 PMCH OXT GABRA5 GHR GABRR3 P2RY1 ADORA2B F2R HRH4 GRM5 GLRA3 GABRP RLN1 GRIN2A MC3R NMU HTR7 GRIN2B TAC4 NPW GRIA3 ADORA2A CHRM3 ADRA2B GRPR TBXA2R GABRD CCKAR GABRB1 CHRNA9 GIP NPB P2RX6 NPVF UTS2R APELA PTGDR THRA PTGER4 GABRB2 CHRNB2 GH1 P2RY8 LTB4R2 ADORA3 FPR3 GH2 NPFFR2 CHRNA6 GZMA GABRG3 EDNRA FSHB HTR2B RXFP3 GRIK5 LPAR3 LHCGR F2RL3 EDNRB AGTR2 RLN3 TAC3 NMUR1 PTGFR GRIN1 QRFPR AVP BDKRB2 GLRB GABRA4 GABBR2 CYSLTR1 SLURP2 GALR2 CHRND GIPR CHRNG SSTR3 CHRM2 CHRNA10 LPAR4 S1PR1 NMBR GRM3 LEP GRIK3 GNRH1 NTS GRM7 ADM NMUR2 P2RX7 GPR35 VIP PATE4 LYPD6B PTGER2 GABRQ PTAFR DRD3 PENK CHRNB3 MLNR GRM8 P2RY2 GRIK1 CALCR NTSR1 GNRHR LYNX1 GRIK2 UTS2B GLRA2 GRM4 EDN1 HTR5A CALCA OPRM1 GLRA1 GABRB3 CCKBR ADM2 TAC1 IAPP HCRTR1 NPFF HTR1B

Column: 13195_2025_1694_MOESM1_ESM.xlsx-Table_S5-Unnamed_39
Genes (106): NFKBIE TAB3 ERC1 TNFSF11 CSNK2A1 CCL4L2 CARD10 PLAU BCL2 CHUK CSNK2A2 CCL13 BLNK BIRC2 CXCL2 BCL2L1 CXCL8 IRAK1 PLCG2 TNFAIP3 IRAK4 LCK ZAP70 BCL10 TRADD RELB LBP EDAR IKBKG VCAM1 CD14 LYN LY96 RIPK1 TRAF2 CSNK2B CARD14 TNF PIAS4 REL IL1R1 CCL4L1 CD40LG PLCG1 TNFSF14 BCL2A1 TNFSF13B LTB TRIM25 TRAF5 UBE2I IKBKB EDA TIRAP MALT1 RELA TAB1 NFKBIA CFLAR CXCL3 MYD88 IGH TAB2 EDA2R MAP3K14 TRAF3 MAP3K7 CD40 ATM LTBR PARP1 PRKCB BTK TICAM1 TRAF6 NFKB1 PRKCQ GADD45A TRAF1 TICAM2 PTGS2 CCL19 NFKB2 TNFRSF13C CCL21 CYLD RIGI TNFRSF11A CCL4 CARD11 TNFRSF1A PIDD1 BIRC3 LTA CSNK2A3 LAT GADD45B ICAM1 SYK GADD45G TLR4 CXCL1 IL1B EDARADD XIAP CXCL12
